Paper: PMC8022546
Source: Rummagene, which extracts columns of genes from supplementary tables. Genes are given as human symbols even where the study used another organism, and not in the table's order.

Column: 13046_2021_1901_MOESM1_ESM.docx-3-Name
Caption: control counterparts were obtained from GenePharma, China, and their sequences are shown in Table S**1**  Additional file 1: Figure S1. (A) Sequencing analysis of exosomal microRNAs from patient serum exosomes before receiving neoadjuvant chemotherapy, after receiving one cycle of neoadjuvant chemotherapy and after receiving four cycles of neoadjuvant chemotherapy. Figure S2. (A) Exosomes were labeled with PKH26 and co-cultured with corresponding cells. (B, C) MCF7 cells were cocultured with different exosomes then exposure to DOX or PTX to evaluated cell viability. (D, E) Images of MDA231, CAL51 and MCF7 cells for 3D sphere formation assay after co-cultured with different exosomes. (F) Images of MCF7 cells for CD44+/CD24- population assay after co-cultured with different exosomes. Figure S3. (A-D) Content of miR-378a-3p and miR-378d in chemo-naïve exosomes and DOX or PTX chemotherapy-elicited exosomes and in cells after cocultured with three types of exosomes. (E, F) CAL51, MDA231 and MCF7 cells were cocultured with different exosomes before CD44+/CD24- population assays. (G) MCF7 cells were transfected with miR-378a-3p or miR-378d mimics or negative control mimics then exposure to DOX or PTX to evaluated cell viability. Figure S4. (A) MDA231, CAL51 and MCF7 cells were cocultured with different exosomes for sphere formation assays. (B) The binding sites of hsa-miR-378a-3p and hsa-miR-378d are identical. (C) MiR-378a-3p and miR-378d were predicted to bind sFRP1 and SOST. (D) Western Blot analysis of protein expression changes in MCF7 cells after transfection with miRNAs mimics or inhibitors. (E) Western Blot analysis of protein expression changes in MCF7 cells after transfection with miRNAs mimics and DKK3 or NUMB plasmids. (F) Western blot analysis protein expression changes after co-cultured with chemotherapy-elicited exosomes. Figure S5. (A) Western Blot analysis of protein expression changes in MCF7 cells after cocultured with chemotherapy-elicited exosomes and transfection with miRNAs inhibitors. (B) MDA231, CAL51 and MCF7 cells were transfected with the DKK3 or NUMB expression plasmids after cocultured with different exosomes, analysis sphere formation assays. (C) Western Blot analysis of protein expression changes in MCF7 cells after cocultured with chemo-elicited exosomes and transfection with DKK3 or NUMB plasmids. (D) CAL51 cells were transfected with si.EZH2 or si.NC then treated with PBS, DOX or PTX and extracted these differently treated exosomes then co-cultured with CAL51cells and analyzed for sphere formation assays. (E) The predicted binding sites of STAT3 binding to miR-378a-3p and miR-378d promoters. (F) CAL51 cells were transfected with si.STAT3 or si.NC then treated with PBS, DOX or PTX and extracted these differently treated exosomes then co-cultured with CAL51cells and analyzed for CD44+/CD24- population assays. Figure S6. (A) Western Blot verified successful construction of EZH2 stable overexpression cell lines. (B) A sche [...]
Genes (12): ALDH1A1, CD44, CD81, DKK3, EZH2, GAPDH, HES1, HEY1, NUMB, POU5F1, SOX2, STAT3
